Paper: PMC10360199
Gene lists read by software from the paper's tables and supplementary files (Rummagene). Names were converted to human gene symbols, whatever the organism studied; row order is not kept.

Column: DataSheet_2.docx-0-GENE_SYMBOL
Caption: Biotinylated 3’UTRs were generated by PCR of BEAS-2B RNA ( **Table S2**)  Click here for additional data file
Genes (40): AKAP12, ARK2C, ATXN2L, BICRA, C1orf226, CREB3L1, CRNKL1, CRTC1, DDX17, EGR1, FBRSL1, FOXP4, FRMD4B, GLIS2, HIVEP3, IL17RD, KDM6B, MBD6, MLXIP, MNT, MUC1, NFIX, NHSL3, PER1, PIANP, PPP1R13L, PRR36, RERE, RIN3, RNF44, SORBS3, STX1B, SYNPO, TCF7L1, TGFB1, ZBTB7A, ZFHX2, ZNF385A, ZNF555, ZNF697

Column: DataSheet_2.docx-1-AC012513_3
Caption: Biotinylated 3’UTRs were generated by PCR of BEAS-2B RNA ( **Table S2**)  Click here for additional data file
Genes (47): ARL6IP6, BCL3, BRD4, CAMTA2, CBX5, CDC42EP1, COL12A1, CPNE8, DAGLA, EPN1, FAM120C, HNRNPH2, HSD17B4, IRS2, LIG4, MARCKS, MAST4, MYOF, NECTIN1, NFATC2IP, NPTXR, POLR1B, POM121C, RAB14, RAP2C, SAMD9L, SF3A2, SMC1A, SMC3, SMG8, SON, SRRM2, SUPT16H, SVEP1, TET3, TMED7, TMEM178B, TOP1, TSLIG3B, UBR5, VPS37C, WDR3, YLPM1, ZMIZ2, ZNF221, ZNF888, ZXDA

Column: DataSheet_2.docx-2-DHX36
Caption: Biotinylated 3’UTRs were generated by PCR of BEAS-2B RNA ( **Table S2**)  Click here for additional data file
Genes (49): AASDH, ACTR6, ADAMTSL4, ANKFY1, AR, BRWD3, CCDC120, CEBPZ, CHD9, CLTC, COL4A6, COPB2, CTPS1, DCAF1, DDX20, DLST, EFTUD2, EIF5B, ELFN2, FBXO30, FOXJ2, GEMIN5, GRAMD1B, GTF3C1, KLHL28, LEMD3, MCCC2, MTHFD1, MYO5A, NATD1, NCAPD3, NCOR2, NKRF, NPRL3, NUP160, PIK3R4, PLAGL1, PLAGL2, PSAT1, SART3, SF3B4, SLFN11, TMEM8B, TRIM13, TRIP4, USP9X, VPS41, WDR7, ZFHX4

Column: DataSheet_2.docx-3-MDGA1
Caption: Biotinylated 3’UTRs were generated by PCR of BEAS-2B RNA ( **Table S2**)  Click here for additional data file
Genes (48): AARS1, AMIGO2, ARID2, ASXL2, ATIC, BMS1, CAMK1D, CCNK, CNOT1, CRYBG3, DENND4C, DLD, DOCK7, FHIP2A, FIGN, G3BP2, HNRNPM, IBA57, KBTBD7, LMNB1, MMP24OS, MYORG, NACC2, NCOA7, NEURL1B, NHS, PIK3C2A, PLRG1, POGZ, PREP, PRICKLE2, PROSER3, RECQL, RNF20, RPAP3, RUNX3, SEC23IP, SEC24D, SUCLA2, THRA, TRIM5, TSC22D4, VAPB, ZBTB21, ZNF106, ZNF219, ZNF551, ZNF607

Column: DataSheet_2.docx-4-TOPORS
Caption: Biotinylated 3’UTRs were generated by PCR of BEAS-2B RNA ( **Table S2**)  Click here for additional data file
Genes (49): ACADM, ADGRL1, ARFGEF3, ATG2B, BAG3, BEND3, COPA, CORO1C, CRKL, CSTF2T, DDX1, DDX3X, DHX40, DIO2, DMXL1, DMXL2, DOCK4, DOP1A, EPG5, ERC1, ERCC6L, ERF, FASTKD2, GIT2, HSP90AA1, KLHL24, MCM10, MINPP1, MPLKIP, MTR, NEK9, NOL11, POLR1A, POLR3A, POM121, PTK2B, SF3B3, SYT16, TOP2B, TRERF1, TRIP12, TRPS1, TSPYL1, UBR3, URB1, WDFY3, WDR36, WDR47, YTHDC2

Column: DataSheet_2.docx-5-EED
Caption: Biotinylated 3’UTRs were generated by PCR of BEAS-2B RNA ( **Table S2**)  Click here for additional data file
Genes (49): ABCD3, ANAPC1, AP1G1, ATP6V1B2, BLTP1, CHD1, COL5A2, CPSF7, CTNNA1, DDX46, DNAJC13, DNMBP, DNMT1, DOCK5, DYNC1H1, FAM222B, FBXO11, FBXO38, FHIP1A, GCH1, GLCCI1, GPATCH8, HDAC2, HEATR6, IREB2, MAMLD1, MAST3, MED12, MIB1, NHLRC2, NPEPPS, NUP214, PACS1, PAICS, PDCD4, PLS3, PRDM11, PTPN14, RAB3B, RALGAPB, RAPH1, RBMXL1, RNF111, SAMD4B, SMNDC1, STK35, VIRMA, WDR11, ZBTB10

Column: DataSheet_2.docx-6-MYO6
Caption: Biotinylated 3’UTRs were generated by PCR of BEAS-2B RNA ( **Table S2**)  Click here for additional data file
Genes (49): AHNAK, ALDH7A1, APOBEC3C, APOOL, ATXN1, BLMH, CBLL1, CYB5R5, DDHD1, DOCK9, EIF4G3, GRINA, ITPR2, LRBA, MAP3K9, MAVS, MED13, MTHFR, MYO1E, N4BP2, NARS1, NF1, NIF3L1, NOL9, NT5DC3, PAK4, PAPSS1, PDS5B, PFKFB2, PHIP, PIKFYVE, RANBP6, RAP1GAP2, RBM15, SDCBP, SRGAP1, SRP54, TBL1X, TCEAL9, TEAD3, TRAF6, TRIM14, TUG1, TULP3, USP14, WNK1, ZFP36L2, ZNF148, ZNF462

Column: DataSheet_2.docx-7-CCDC82
Caption: Biotinylated 3’UTRs were generated by PCR of BEAS-2B RNA ( **Table S2**)  Click here for additional data file
Genes (49): ATP6V1A, BIRC6, DCAF7, DDX21, EIF4A3, ERCC6, FAM168A, FTO, HELLS, IGF1R, KIF24, LIG3, LPP, MACF1, MAP3K1, MAT2A, MDN1, METTL16, MPHOSPH8, MYNN, NCOA6, NCOR1, PALLD, PALS1, PBRM1, PDP1, PML, PRMT6, RANBP2, RTCB, RUNX1, SBNO1, SCAF11, SELENON, SEMA3A, SETX, SIK3, SPATA13, SPRED2, SRPRA, TAF1, TANC2, TSC22D2, USP34, WEE1, ZBED5, ZNF765, ZNF845, ZSWIM6

Column: DataSheet_2.docx-8-MED20
Caption: Biotinylated 3’UTRs were generated by PCR of BEAS-2B RNA ( **Table S2**)  Click here for additional data file
Genes (49): AAK1, ABL2, ADAT1, ATXN1L, BHLHE40, C2CD3, CLASP1, CRYBG1, DICER1, FN1, GLI3, GNA12, ICE1, KPNA6, LRPPRC, MAP1B, MAPK14, MIEF1, MKI67, NAV2, NEU3, NIPBL, NRIP1, PAFAH1B1, PAK2, PAN3, PDE1C, PEG10, PHF20, PJA2, PKM, PRR14L, QSER1, RAB11FIP1, RFX7, RGP1, RREB1, SIPA1L2, SMAD3, STXBP1, SYNCRIP, TAF2, THUMPD1, TMPO, TP53BP2, UBR4, UBXN7, USP40, ZNF281

Column: DataSheet_2.docx-9-GBF1
Caption: Biotinylated 3’UTRs were generated by PCR of BEAS-2B RNA ( **Table S2**)  Click here for additional data file
Genes (47): ANKRD17, APBB2, ARF3, ARHGAP21, ARHGEF7, BMPR2, BPTF, CAND1, DOCK1, FRMD6, GJA1, GLG1, HIF1AN, HLCS, HPS3, KMT2A, KPNB1, LPIN2, MECP2, MICAL2, NEDD4L, NR2C2, NSD3, PCNX1, PDPR, PPP3CA, PSMD12, PSME4, PUM2, PXN, RBM12, RBPJ, RBSN, SF1, SMARCC1, SWAP70, TASOR2, TFCP2, TNKS2, TNRC6B, TUBGCP4, USP13, VPS13D, VPS26A, XIAP, ZNF587, ZNF609

Column: fimmu-14-1192028.pdf-4-Gene
Genes (18): ATXN2L, C1orf226, CRTC1, FBRSL1, FOXP4, GLIS2, HIVEP3, IL17RD, KDM6B, MBD6, MUC1, NHSL3, PIANP, PRR36, RNF44, STX1B, TCF7L1, ZNF385A

Column: fimmu-14-1192028.pdf-5-Gene_symbol
Genes (6): DDX17, EGR1, GLIS2, HDAC2, IL6, MUC1

Column: fimmu-14-1192028.pdf-8-Gene
Genes (18): BLTP1, BMPR2, BPTF, CEBPZ, CHD1, DDHD1, DHX36, DOCK1, FBXO11, KPNB1, LPP, MACF1, MYO6, NEU3, PBRM1, PSMD12, RANBP2, SETX

Column: DataSheet_1.docx-3-GSE5058
Caption: Study materials and commercial sources are listed in **Table S1**  Click here for additional data file
Genes (153): AAK1, AASDH, ABCD3, ACADM, ADAMTSL4, ALDH7A1, ANAPC1, ANKFY1, ANKRD17, APOOL, AR, ARF3, ARHGEF7, ATG2B, ATP6V1A, BLTP1, BMPR2, BPTF, BRD4, CAND1, CCDC82, CEBPZ, CHD1, CLASP1, CNOT1, COL5A2, CPNE8, CREB3L1, DDHD1, DDX17, DDX3X, DHX36, DHX40, DOCK1, DOCK4, EIF5B, FAM222B, FBXO11, FBXO30, FBXO38, FIGN, G3BP2, GLCCI1, GLG1, GLIS2, GPATCH8, HIF1AN, HNRNPM, HSP90AA1, IBA57, IGF1R, IL17RD, KDM6B, KLHL24, KLHL28, KMT2A, KPNA6, KPNB1, LIG4, LPP, MACF1, MAP1B, MAPK14, MAST4, MAT2A, MED12, MED13, MIB1, MICAL2, MLXIP, MNT, MPHOSPH8, MYNN, MYO6, NATD1, NAV2, NEK9, NEU3, NFATC2IP, NFIX, NHLRC2, NIPBL, NPEPPS, NUP214, PAFAH1B1, PALLD, PALS1, PAPSS1, PBRM1, PDP1, PDPR, PEG10, PHIP, PIK3C2A, PJA2, PKM, PML, POLR3A, PPP3CA, PSMD12, PTPN14, PUM2, QSER1, RAB14, RANBP2, RAP1GAP2, RBM15, RECQL, RFX7, RIN3, RPAP3, SART3, SBNO1, SCAF11, SEC23IP, SEC24D, SEMA3A, SETX, SF3A2, SMARCC1, SMC3, SON, SPATA13, SRP54, SRRM2, STK35, SYNCRIP, SYNPO, TAF2, TBL1X, TFCP2, TNKS2, TNRC6B, TOP1, TOPORS, TRPS1, TSC22D2, TSC22D4, TUG1, TULP3, UBR5, USP34, USP9X, WDFY3, WNK1, YLPM1, YTHDC2, ZBTB10, ZFP36L2, ZMIZ2, ZNF148, ZNF462, ZNF609

Column: DataSheet_1.docx-4-hgnc_symbol; DataSheet_1.docx-4-ensembl_gene_id
Caption: Study materials and commercial sources are listed in **Table S1**  Click here for additional data file
Genes (52): ASXL2, BLTP1, BMPR2, BPTF, CEBPZ, CHD1, CORO1C, CPSF7, CRYBG1, CRYBG3, DDHD1, DHX36, DMXL1, DNAJC13, DNMT1, DOCK1, DOCK7, EGR1, EIF4G3, ERC1, FBXO11, FRMD4B, GRINA, ICE1, IRS2, KPNB1, LEMD3, LPP, MACF1, MKI67, MTR, MYO6, NEU3, PBRM1, PDS5B, PER1, PSMD12, PTK2B, RANBP2, SAMD9L, SELENON, SETX, SF1, SF3A2, SMC1A, SMC3, SON, TET3, TRIM13, TRIM5, TRIP12, UBR3
